Paper: PMC7168213
Source: Rummagene, which extracts columns of genes from supplementary tables. Genes are given as human symbols even where the study used another organism, and not in the table's order.

Column: pathogens-09-00133.nxml--Gene
Caption: in regulation and modulation of many cellular processes, some of which are summarized in **Table 2**  HPV E7 interactions with ubiquitin-proteasome system componentsCUL1CUL2CUL3DCAF15KCTD13NACC1NEURL1PSMC1RNF135SH3RF1SHKBP1TNFAIP1TRAF2TRAF3TRAF4TRAF5TRIM22TRIM32TRIM72TRIM9UBBUBE2AUBE2L3UBR4USP11USP26USP29USP33ZNF598
Genes (29): CUL1, UBB, TRAF4, USP29, UBE2A, USP11, KCTD13, TNFAIP1, TRIM32, SH3RF1, SHKBP1, TRAF2, NEURL1, TRIM72, TRAF5, TRIM22, RNF135, NACC1, TRAF3, UBE2L3, DCAF15, USP26, TRIM9, CUL3, CUL2, PSMC1, ZNF598, USP33, UBR4
